Source: Rummagene, which extracts columns of genes from supplementary tables. Genes are given as human symbols even where the study used another organism, and not in the table's order.

Genes (1712): A2M, AADAC, AADACL2, ABCA4, ABCB1, ABCC9, ABCG2, ABHD5, ABI3BP, ACADSB, ACE2, ACKR1, ACKR2, ACKR3, ACP3, ACP5, ACSL4, ACSL5, ACTA2, ACTC1, ACTG2, ADA2, ADAM12, ADAM19, ADAM8, ADAMTS1, ADAMTS15, ADAMTS18, ADAMTS2, ADAMTS4, ADAMTS5, ADAMTS8, ADAMTS9, ADAMTSL1, ADAMTSL4, ADAP2, ADGRF1, ADGRF5, ADGRG2, ADGRG6, ADGRL2, ADGRL4, ADH1B, ADM, ADM5, ADORA3, ADRA2A, ADRA2C, ADRB1, AFAP1L1, AFAP1L2, AFF3, AGR2, AGR3, AGTR1, AHR, AIF1, AIF1L, AK4, AK7, AKAP14, AKAP19, AKR1B1, ALCAM, ALDH1A2, ALDH1A3, ALDOC, ALKAL2, ALOX5AP, ALPL, AMIGO2, ANGPT2, ANGPTL1, ANGPTL4, ANKRD66, ANLN, ANO1, ANOS1, ANTXR1, ANXA3, ANXA4, AOC1, AOC3, AOX1, AP1M2, APCDD1, APLNR, APOA1, APOBEC3A, APOBEC4, APOC1, APOD, APOE, APOLD1, APOO, AQP1, AQP3, AQP9, AREG, ARG2, ARHGAP11A, ARHGAP18, ARHGAP29, ARHGDIB, ARID3A, ARL15, ARL4C, ARL4D, ARL6IP1, ARMC3, ARRDC3, ASCL2, ASF1B, ASNS, ASPM, ASPN, ASRGL1, ATAD2, ATF3, ATF5, ATG9B, ATP13A3, ATP1B1, ATP1B2, ATP2B4, ATP2C2, ATP6V1A, ATP8A2, AURKA, AURKB, AVPR1A, B3GNT7, B4GALNT3, BABAM2, BACE2, BAIAP2L1, BAMBI, BCAM, BCAS1, BCL6B, BDKRB1, BDNF, BGN, BHLHE41, BIRC3, BIRC5, BMP2, BMP4, BMP7, BMX, BNIP3, BRINP2, BTBD3, BUB1, BUB1B, BZW2, C10orf95, C11orf86, C11orf96, C11orf97, C12orf75, C1QA, C1QB, C1QC, C1QTNF1, C1QTNF6, C1orf115, C1orf162, C1orf87, C2CD4A, C2CD4B, C3, C3AR1, C4BPA, C5AR1, C6, C6orf118, C7, CA12, CA2, CAB39L, CADM1, CADM3, CADPS2, CALB2, CALCRL, CALD1, CAMK2N1, CAPG, CAPN6, CAPS, CAPSL, CAVIN2, CBLN1, CCBE1, CCDC146, CCDC17, CCDC178, CCDC187, CCDC3, CCDC39, CCDC60, CCDC68, CCDC69, CCDC71L, CCDC81, CCL13, CCL17, CCL18, CCL19, CCL2, CCL20, CCL21, CCL22, CCL23, CCL28, CCL3, CCL3L1, CCL4, CCL4L2, CCL5, CCL8, CCM2L, CCN1, CCN2, CCN4, CCNA1, CCNA2, CCNB1, CCNB2, CCND1, CCND2, CCNE1, CCNE2, CCR1, CCR7, CD14, CD160, CD163, CD163L1, CD177, CD1C, CD2, CD200, CD209, CD22, CD24, CD248, CD300E, CD34, CD36, CD3E, CD3G, CD4, CD40LG, CD52, CD55, CD59, CD68, CD69, CD7, CD74, CD79A, CD82, CD83, CD84, CD86, CD8A, CD9, CD93, CD96, CDC20, CDC50B, CDCA2, CDCA3, CDCA5, CDCA8, CDH1, CDH11, CDH3, CDH5, CDH6, CDHR1, CDHR3, CDHR4, CDK1, CDKN1A, CDKN1C, CDKN2A, CDKN2C, CDKN3, CDS1, CEACAM1, CEMIP, CENPA, CENPE, CENPF, CEP55, CFAP107, CFAP126, CFAP141, CFAP144, CFAP157, CFAP210, CFAP276, CFAP43, CFAP45, CFAP47, CFAP52, CFAP57, CFAP61, CFAP65, CFAP73, CFAP90, CFAP95, CFH, CGA, CGN, CGNL1, CHGA, CHI3L1, CHI3L2, CHRDL1, CHRM5, CHST1, CHST2, CHST6, CHST7, CHSY1, CIBAR2, CILP, CIMAP3, CIMIP1, CIMIP2B, CITED2, CITED4, CKAP2, CKAP2L, CKB, CKS2, CLDN1, CLDN10, CLDN19, CLDN3, CLDN4, CLDN5, CLDN7, CLEC10A, CLEC14A, CLEC1A, CLEC2D, CLEC4E, CLEC4M, CLEC5A, CLEC7A, CLEC9A, CLGN, CLIC5, CLIC6, CLMP, CLNK, CLSPN, CLSTN2, CLU, CLXN, CMKLR1, CMTM4, CNN1, CNR1, CNTFR, COBLL1, COL11A1, COL12A1, COL14A1, COL15A1, COL17A1, COL18A1, COL1A1, COL1A2, COL27A1, COL3A1, COL4A1, COL4A2, COL4A5, COL4A6, COL5A1, COL5A2, COL5A3, COL6A3, COL7A1, COL8A1, COLEC11, COLEC12, CORO2A, CORO6, COTL1, COXFA4L2, COXFA4L3, CP, CPA3, CPA4, CPB1, CPE, CPEB4, CPM, CPVL, CPXM1, CPXM2, CRABP2, CREG1, CRIM1, CRIP2, CRIPTO, CRISP3, CRISPLD2, CRLF1, CRMP1, CRTAM, CRYAB, CSF1, CSF1R, CSF2RB, CSF3, CSF3R, CSGALNACT1, CSPG4, CSRP2, CST1, CST4, CST6, CST7, CTHRC1, CTLA4, CTSD, CTSK, CTSL, CTSS, CTSV, CTSW, CTSZ, CWH43, CX3CR1, CXCL1, CXCL10, CXCL11, CXCL12, CXCL13, CXCL14, CXCL16, CXCL2, CXCL3, CXCL8, CXCL9, CXCR2, CXCR4, CYBB, CYGB, CYP19A1, CYP1B1, CYP24A1, CYP26A1, CYP3A5, CYP4B1, CYSLTR2, CYYR1, DACH1, DCBLD1, DCDC2, DCN, DDIT4, DDR1, DDX52, DEFB1, DEPDC1, DEPP1, DEPTOR, DES, DHCR24, DHFR, DHRS9, DIAPH3, DIO2, DIO3, DIPK2B, DISC1, DKK1, DLGAP5, DLK1, DLL4, DLX3, DLX4, DLX5, DLX6, DMKN, DMTN, DNAAF1, DNAAF3, DNAAF6, DNAH10, DNAH11, DNAH12, DNAH5, DNAH9, DNAI2, DNAI3, DNAI7, DNAJB13, DNAJB9, DNASE1L3, DNER, DPP4, DPP6, DPT, DPYSL3, DRC1, DRC9, DRP2, DSC2, DSC3, DSEL, DSG2, DSP, DTNA, DUSP2, DUSP23, DUSP4, DUSP5, DUSP6, DUSP9, DYDC2, DYSF, EBI3, ECM1, ECSCR, EDN1, EDNRB, EFCAB10, EFEMP1, EFNA1, EFNB2, EGFL6, EGFL7, EGFLAM, EGFR, EGLN3, EGR2, EGR3, EHF, ELAPOR1, ELF3, ELK3, ELN, ELOVL2, EMCN, ENKUR, ENO2, ENPP2, ENPP3, ENTPD1, ENTPD2, ENTPD3, EOMES, EPAS1, EPCAM, EPDR1, EPHA7, EPPIN, EPS8, EPYC, ERBB3, ERBB4, ERFE, ERG, ERICH3, ERLN, ERP27, ERVFRD-1, ERVMER34-1, ESAM, ESCO2, ESRP1, ESRRG, ETS1, ETS2, EXOC3L2, EZR, F11R, F13A1, F2R, F3, F5, F8, FABP4, FABP5, FADS1, FAM107A, FAM110D, FAM111B, FAM124A, FAM13C, FAM167B, FAM177A1, FAM216B, FAM43A, FAM81B, FAM89A, FAP, FASLG, FAT2, FBLN2, FBLN5, FBN1, FBN2, FBP1, FBXO32, FCER1A, FCER1G, FCGBP, FCGR1A, FCGR2A, FCGR2B, FCGR3A, FCGR3B, FCN1, FCRL5, FDCSP, FERMT2, FFAR2, FGF10, FGF2, FGF7, FGFBP2, FGFR2, FGG, FGL2, FGR, FHAD1, FHL1, FHL2, FICD, FILIP1, FILIP1L, FLNB, FLT1, FLT3, FLT4, FMOD, FN1, FNDC1, FOLH1, FOLR1, FOLR2, FOXA2, FOXJ1, FOXM1, FOXP3, FOXQ1, FPR1, FPR3, FREM2, FRMD3, FRZB, FSCN1, FST, FSTL3, FTH1, FTL, FXYD3, FYB1, FYB2, FZD4, G0S2, GABRP, GABRQ, GADD45A, GADD45G, GAL, GAL3ST4, GALNT15, GAS1, GAST, GATA2, GATA3, GATA4, GBP1, GBP4, GBP5, GCM1, GCNT3, GCSAM, GCSAML, GDA, GDF15, GEM, GFPT2, GFRA1, GIMAP7, GJA1, GJA4, GJA5, GJC1, GLDN, GLRX, GLT1D1, GLUL, GM2A, GMNN, GNG11, GNG4, GNLY, GPC3, GPC4, GPIHBP1, GPNMB, GPR146, GPR155, GPR160, GPR176, GPR183, GPR34, GPR4, GPRC5A, GPRC5B, GPX3, GRAMD1C, GRAMD2A, GREB1, GTSE1, GUCY1A1, GUCY1A2, GUCY1B1, GZMA, GZMB, GZMH, GZMK, H1-0, H1-2, H2AZ1, H4C3, HABP2, HAMP, HAND2, HAP1, HAPLN1, HAPLN3, HAS2, HBA1, HBEGF, HCK, HDC, HECW2, HEG1, HES1, HES2, HEYL, HGD, HGF, HIGD1B, HILPDA, HJURP, HK2, HLA-DMA, HLA-DMB, HLA-DOA, HLA-DPA1, HLA-DPB1, HLA-DQA1, HLA-DQA2, HLA-DQB1, HLA-DQB2, HLA-DRA, HLA-DRB1, HLA-DRB5, HLA-G, HMGA1, HMGA2, HMGB2, HMGB3, HMMR, HMOX1, HNF1B, HOATZ, HOMER2, HOPX, HOXB5, HOXB6, HOXB7, HOXB8, HOXD10, HOXD9, HP, HPGD, HSD11B1, HSD17B2, HSPA1A, HSPA2, HSPA5, HSPA6, HSPB6, HSPB8, HSPG2, HTR2B, HTRA3, HTRA4, HUNK, HYAL2, ICAM1, ID1, ID3, ID4, IDO1, IDO2, IER3, IFI27, IFI44L, IFI6, IFIT1, IFIT2, IFIT3, IGF1, IGF2, IGF2BP3, IGFBP1, IGFBP2, IGFBP3, IGFBP4, IGFBP5, IGFBP6, IGSF3, IGSF6, IKZF3, IL18BP, IL1B, IL1R2, IL1RAP, IL1RN, IL20RA, IL2RA, IL2RB, IL2RG, IL32, IL33, IL33R, IL5RA, IL6ST, IL7R, ILDR1, IMPA2, ING1, INHA, INHBA, INHBB, INSIG1, INSR, IQGAP3, IRAG1, IRF4, IRF6, IRF8, IRS2, IRX3, ISG15, ISLR, ISM2, ISYNA1, ITGA1, ITGA2, ITGA5, ITGA6, ITGA7, ITGAD, ITGAX, ITGB2, ITGB8, ITIH5, ITM2A, IVNS1ABP, JAG1, JAG2, JAM2, JCHAIN, JPT1, JPT2, JUP, KALRN, KBTBD11, KCNB1, KCND2, KCNE4, KCNJ2, KCNK12, KCNK17, KCNK3, KCNN3, KCTD12, KDR, KIAA0040, KIF11, KIF14, KIF15, KIF20A, KIF20B, KIF21A, KIF23, KIF2C, KIF4A, KIFC1, KIR2DL1, KIR2DL3, KIR2DL4, KIR3DL1, KIR3DL2, KISS1R, KIT, KLF2, KLF5, KLK10, KLRB1, KLRC1, KLRD1, KNL1, KPNA2, KREMEN1, KRT18, KRT19, KRT23, KRT7, KRT8, KRT86, KYNU, LAD1, LAIR1, LAIR2, LAMA4, LAMA5, LAMB3, LAMC2, LAPTM4B, LAPTM5, LAYN, LBH, LCN2, LDB2, LDLR, LDLRAD1, LEF1, LEFTY1, LEFTY2, LEP, LEPR, LGALS3, LGI2, LGMN, LGR4, LGR5, LHX6, LIF, LIFR, LILRA4, LILRB2, LILRB4, LILRB5, LIMCH1, LIN28B, LINGO1, LIPG, LIPH, LMCD1, LMNB1, LMO2, LMO7, LOX, LOXL2, LPL, LRATD1, LRATD2, LRG1, LRP2, LRRC10B, LRRC15, LRRC32, LRRC46, LRRIQ1, LRRN3, LSAMP, LSP1, LTB, LTBP1, LTBP2, LTF, LUM, LVRN, LYPD3, LYVE1, LYZ, MACC1, MAD2L1, MAFB, MAFF, MAL, MAL2, MALL, MAMDC2, MAOA, MAOB, MAP1B, MAP3K19, MAP3K5, MARCKSL1, MARCO, MATN2, MBNL3, MCAM, MCEMP1, MCM10, MCM4, MECOM, MEDAG, MEF2C, MELK, MELTF, MEOX1, MEST, MET, MFAP2, MFAP4, MFAP5, MFGE8, MFSD2A, MGAT4A, MGAT5, MGLL, MGP, MGST1, MICAL2, MKI67, MME, MMP1, MMP10, MMP11, MMP12, MMP15, MMP2, MMP7, MMP9, MMRN1, MMRN2, MNDA, MORN5, MOSPD2, MOXD1, MPEG1, MPZL2, MRC1, MRLN, MRPS2, MS4A1, MS4A2, MS4A4A, MS4A6A, MS4A7, MS4A8, MSR1, MSX1, MT1E, MT1F, MT1G, MT1H, MT1X, MT2A, MTF1, MUC1, MUC13, MUC15, MUC16, MUC5B, MX1, MXRA5, MYB, MYCN, MYCT1, MYH10, MYH11, MYH14, MYLK, MYLK3, MYO10, MYO1B, MYO5C, MYOCD, MZB1, NABP1, NAMPT, NAPSA, NAV2, NAV3, NCAM1, NCAPG, NCAPH, NCF2, NCOR2, NDC80, NDP, NEK2, NEK5, NES, NET1, NEURL1B, NFASC, NFIB, NFKBIA, NGFR, NHERF2, NIBAN1, NID2, NKAIN1, NKD1, NKG7, NLGN4X, NLRP2, NNAT, NNMT, NOG, NOS3, NOSTRIN, NOTCH3, NOTUM, NOVA2, NPDC1, NPL, NPNT, NPTX2, NR1D1, NR2F1, NR4A1, NR4A3, NR5A2, NRCAM, NREP, NRK, NRN1, NRP2, NSG1, NT5DC2, NUAK1, NUF2, NUPR1, NUSAP1, NWD1, OBP2A, OCLN, OGN, OLFML2B, OLR1, OMD, OMG, OPN3, OR51E1, OSGIN2, OSM, OSR2, OVOL1, OXGR1, OXTR, P2RY1, P2RY13, P2RY14, P3H2, P4HA3, PADI1, PADI2, PAEP, PAG1, PAGE4, PAK3, PAM, PAMR1, PAPPA, PAPPA2, PAPSS1, PAPSS2, PAQR7, PARM1, PAX8, PBK, PCCA, PCDH10, PCDH17, PCDH7, PCLAF, PCNA, PCSK5, PCSK6, PDE2A, PDE3A, PDE4B, PDE8B, PDGFA, PDGFB, PDGFD, PDK4, PDLIM1, PDLIM5, PDPN, PDZK1, PDZK1IP1, PECAM1, PEG10, PEG3, PERP, PGF, PGRMC2, PHACTR4, PHLDA1, PHLDA2, PHLDB2, PHYHIPL, PI15, PI3, PID1, PIERCE1, PIEZO2, PIGR, PIK3R3, PILRA, PIM2, PIMREG, PIPOX, PITX2, PKMYT1, PKP2, PKP3, PKP4, PLA1A, PLA2G2A, PLA2G7, PLAAT3, PLAC1, PLAC8, PLAT, PLAU, PLCB1, PLCB4, PLCL1, PLCXD3, PLD4, PLEK, PLEKHS1, PLG, PLIN1, PLIN2, PLK1, PLK2, PLLP, PLOD2, PLPP1, PLPP3, PLPPR4, PLS1, PLTP, PLVAP, PLXDC2, PMEPA1, PNKD, PNP, PODNL1, PODXL, POLR1F, POSTN, POU2AF1, POU2F2, PPARG, PPFIA1, PPFIBP1, PPP1R14A, PRAME, PRDM1, PRELP, PRF1, PRKCH, PRL, PRLR, PROCR, PROK1, PROM1, PROX1, PRR11, PRR15, PRR29, PRRG4, PRSS22, PRSS8, PRUNE2, PRXL2A, PSG11, PSG2, PSG3, PSG5, PTAFR, PTGDS, PTGES, PTGIS, PTGS2, PTHLH, PTN, PTP4A3, PTPN3, PTPRB, PTPRC, PTPRD, PTPRF, PTPRR, PTTG1, PTX3, PWWP3B, PXDN, PYCR1, QSOX1, RAB11FIP1, RAB27B, RAB2A, RAC2, RALBP1, RALGAPA2, RAMP2, RAMP3, RAP1B, RAPGEF5, RARRES1, RASD1, RASD2, RASEF, RASGRF2, RASGRP2, RASL11B, RASSF6, RASSF9, RBM47, RBP1, RBP4, RBP5, RCAN1, RCAN2, RCBTB1, RDH10, REEP1, RELN, REN, RETREG1, RGCC, RGMA, RGS1, RGS13, RGS16, RGS2, RGS4, RGS5, RHEX, RHOB, RHOJ, RHPN2, RIIAD1, RIMKLB, RIPOR2, RNASE1, RNASE2, RNASE6, RNASET2, RND3, RNF150, RNF152, ROBO4, ROPN1L, RORB, RPRM, RPS6KA2, RRAD, RRM2, RSAD2, RSPH1, RSPH4A, RSPO3, RUNDC3B, RUNX3, RXFP1, S100A1, S100A10, S100A8, S100A9, S100B, S100P, S1PR1, S1PR3, SAA1, SAA2, SAMD5, SAMHD1, SAPCD2, SAT1, SAXO2, SCARA5, SCARB1, SCCPDH, SCD, SCGB1D2, SCGB1D4, SCGB2A1, SCGB2A2, SCIN, SCN3A, SCN3B, SCNN1A, SCUBE1, SDC1, SDC4, SDS, SEC11C, SELL, SELP, SEMA3A, SEMA3B, SEMA3C, SEMA3D, SEMA3F, SEMA4D, SEMA6A, SEMA7A, SEPTIN3, SEPTIN4, SERINC2, SERPINA1, SERPINB2, SERPINB7, SERPINB9, SERPINE1, SERPINE2, SERPINF1, SERTM2, SFN, SFRP1, SFRP4, SFTA2, SGCE, SGK1, SGO2, SH2D4A, SH3D19, SHANK3, SHE, SHROOM3, SHTN1, SIGLEC1, SIGLEC7, SINHCAF, SIPA1L2, SKP2, SLA, SLAMF7, SLAMF8, SLC12A8, SLC15A1, SLC16A10, SLC16A14, SLC16A3, SLC16A6, SLC18A2, SLC1A1, SLC1A2, SLC22A11, SLC22A5, SLC25A35, SLC29A1, SLC2A1, SLC2A3, SLC30A2, SLC31A2, SLC34A2, SLC35D1, SLC38A1, SLC39A10, SLC39A14, SLC39A8, SLC3A1, SLC40A1, SLC44A1, SLC44A4, SLC45A4, SLC5A3, SLC60A1, SLC6A2, SLC6A4, SLC6A6, SLC6A8, SLC7A1, SLC7A2, SLC7A5, SLC7A8, SLCO2A1, SLCO2B1, SLCO4A1, SLIT1, SLIT2, SLPI, SMAD1, SMAGP, SMC4, SMOC1, SMOC2, SMOX, SNCA, SNTN, SOAT1, SOCS3, SOD2, SOD3, SORL1, SOX17, SOX18, SOX4, SOX7, SOX9, SP6, SPAG17, SPARC, SPATA18, SPC25, SPI1, SPIB, SPINK2, SPINK5, SPINT1, SPINT2, SPMIP6, SPN, SPNS2, SPOCK1, SPOCK2, SPON2, SPP1, SPRY1, SPRY4, SPSB1, SPTSSB, SPX, SRGN, SRPX2, SST, ST3GAL5, ST6GAL1, ST6GALNAC1, ST8SIA4, STAB1, STAB2, STAC2, STC1, STC2, STEAP4, STK33, STMN1, STMND1, STOML3, STON1, STXBP6, SULF1, SUSD2, SYNDIG1, SYNE2, SYNM, SYNPO, SYNPO2, TAC3, TACSTD2, TAGLN, TBX3, TC2N, TCF21, TCIM, TEK, TEKT1, TENM3, TESC, TFAP2A, TFAP2C, TFF3, TFPI, TFPI2, TFRC, TGFB2, TGFBI, TGFBR1, TGFBR3, TGM2, TGM3, THBD, THBS1, THBS2, THBS4, THSD7A, THY1, TIAM1, TIE1, TIMP1, TIMP3, TINAGL1, TINCR, TIPARP, TK1, TLL1, TLR10, TLR7, TM4SF1, TM4SF18, TMC4, TMC5, TMEM101, TMEM119, TMEM125, TMEM132C, TMEM158, TMEM176A, TMEM176B, TMEM190, TMEM252, TMEM35A, TMEM45A, TMEM88, TMPO, TMPRSS4, TMSB15A, TNC, TNF, TNFAIP2, TNFAIP3, TNFAIP6, TNFRSF12A, TNFRSF21, TNFRSF8, TNFRSF9, TNFSF10, TOP2A, TPD52L1, TPM1, TPPP3, TPSAB1, TPSB2, TPX2, TREM1, TREM2, TROAP, TRPC4, TSC22D1, TSKU, TSPAN1, TSPAN13, TSPAN18, TSPAN7, TSPAN8, TTK, TTN, TUBA1B, TUBA1C, TUBA4B, TYMS, TYROBP, UACA, UBASH3B, UBE2C, UBE2S, UBXN10, UCHL1, UCP2, UGCG, UGDH, UGT8, UPK1B, USP53, VAMP8, VASN, VCAM1, VCAN, VEGFA, VGLL1, VGLL3, VNN1, VSIG4, VTCN1, VWA3B, VWF, WARS1, WDFY4, WDR38, WDR72, WFDC1, WFDC2, WFDC6, WNT2, WNT4, WNT5A, WNT7A, WNT9A, WWC1, XAGE2, XCL1, XCL2, XCR1, ZBBX, ZFP42, ZIC2, ZMYND10, ZNF385D, ZNF683, ZWINT
Column: 12958_2022_980_MOESM2_ESM.xls-Supplement_table_2-gene
Caption: Further analysis by Seurat identified a total of 31,11**2**  Additional file 2: Supplement Table 2. Marker genes significantly expressed by each cell cluster

Paper: PMC9327377
